Gene lists read by software from the paper's tables and supplementary files (Rummagene). Names were converted to human gene symbols, whatever the organism studied; row order is not kept.

Genes (10): ALKBH5, FTO, IGF2BP1, METTL14, METTL3, VIRMA, WTAP, YTHDF1, YTHDF2, YTHDF3
Column: ijbsv17p0271.nxml--Proteins
Caption: Table **1**  Roles of m6A regulators in liver carcinomaMETTL3METTL14WTAPKIAA1429FTOALKBH5YTHDF1YTHDF2YTHDF3IGF2BP1

Paper: PMC7757034
